Paper: PMC9603801
Gene lists read by software from the paper's tables and supplementary files (Rummagene). Names were converted to human gene symbols, whatever the organism studied; row order is not kept.

Column: ijms-23-12242.nxml--Selected_Features_abb
Caption: features within these categories and corresponding p-values and direction of regulation are displayed in **Table 4**  Overview of selected features related to the overall categories of cell plasticity, oxidative stress, immune response and Alzheimer’s diseaseTUBA8TUBA4AMAPRE1MAPRE2PLXNA1PLXNB1GPX4PRDX6Prdx6MGST3TRXR1Il1bC1qaC1QBRNAC1qcAPOEGFAPGfap
Genes (13): PLXNA1, PRDX6, TUBA4A, MGST3, PLXNB1, C1QB, GPX4, GFAP, TXNRD1, MAPRE1, TUBA8, MAPRE2, APOE
